Gene lists read by software from the paper's tables and supplementary files (Rummagene). Names were converted to human gene symbols, whatever the organism studied; row order is not kept.

Genes (94): ACCS, ADAM15, ADAP1, AEBP1, ANKLE1, ARHGAP24, ARSA, BLK, C11orf21, C17orf75, C1orf167, C20orf204, CARMIL1, CCDC126, CD151, CENPK, CEP19, CHI3L2, CHPT1, CHURC1, CSTB, CYP4V2, DNAAF19, DPYSL4, DTD1, EAF2, ERAP2, F13A1, FAM167A, FAM53A, FUT4, GALC, GALNT10, GNA12, GPR108, GSTM1, IL19, IL32, INSL3, LDHC, LIAT1, MDGA1, METTL27, MRPL19, MXRA7, NME6, NMNAT3, NR2F6, NT5C3B, NUDT2, OGDHL, OXTR, PARD6G, PEX6, PHYH, PIP5K1C, PKHD1L1, PRKAR1B, PRPF6, RAB31, RBM43, RBMS2, RMI2, SAMD10, SEL1L3, SERPINB10, SH3RF3, SIRAL2, SLFN5, SOD2, SPRYD4, SURF1, SYNGR1, SYNGR3, TEF, TIMM10, TLE6, TRIM47, TRIT1, TYW2, UGT2B17, ULK4, UROS, VLDLR, VSIR, WDR97, WDSUB1, YEATS4, ZC2HC1A, ZNF215, ZNF239, ZNF266, ZNF320, ZNF79
Column: 41467_2019_13762_MOESM9_ESM.xlsx-Supplementary_Data_6-Significant_gene-gene_interactions_that_can_be_explained_in_GEUVADIS_dataset_by_an_interacting_gene; 41467_2019_13762_MOESM7_ESM.xlsx-Supplementary_Data_4-Significance_of_gene-gene_interactions_in_GEUVADIS_dataset_after_accounting_for_interacting_SNPs; 41467_2019_13762_MOESM8_ESM.xlsx-Supplementary_Data_5-Significant_gene-gene_interactions_that_can_be_explained_in_LBC1936_dataset_by_an_interacting_gene; 41467_2019_13762_MOESM6_ESM.xlsx-Supplementary_Data_3-Significance_of_gene-gene_interactions_in_LBC1936_dataset_after_accounting_for_interacting_SNPs
Caption: observed variant-set-dependent variance in expression, the predicted expression of each of the 311 genes (3**6**)  Supplementary Data 6

Genes (2076): AASDHPPT, ABCA6, ABCB9, ABHD13, ABHD14B, ABHD15, ABHD17B, ABHD3, ABI2, ABI3, ABTB2, ACAD11, ACAD9, ACADSB, ACADVL, ACAP2, ACAT2, ACD, ACKR3, ACOT2, ACOT7, ACSL3, ACTR1B, ACTR3B, ACYP1, ADARB2, ADAT2, ADGRE5, ADGRG5, ADK, ADM5, ADPRM, ADPRS, ADRM1, AEBP1, AFF1, AGMAT, AGPAT3, AGPAT4, AGPS, AGRN, AHCYL1, AIFM1, AIM2, AIMP2, AKAP1, AKAP13, AKAP7, AKAP8, AKIP1, AKIRIN2, AKR1A1, AKR7A2, ALAS1, ALDH2, ALDOA, ALG14, ALKBH7, ALMS1, ALS2, ALYREF, ANAPC16, ANAPC4, ANG, ANGEL1, ANGPTL6, ANKRD10, ANKRD17, ANKRD28, ANKRD29, ANKZF1, ANO6, ANXA2R, ANXA4, ANXA7, AP1B1, AP1M1, AP1S1, AP2B1, AP4B1, APEX2, APOL2, APP, APPBP2, APTX, AQP9, ARAP1, ARHGAP17, ARHGAP30, ARHGAP31, ARHGAP33, ARHGAP35, ARHGAP9, ARHGDIB, ARHGEF1, ARHGEF17, ARHGEF6, ARHGEF7, ARIH1, ARL2, ARL5B, ARMCX3, ARRB1, ARRB2, ARRDC1, ARRDC2, ARSG, ARV1, ASAH1, ASAH2B, ASF1A, ASPHD2, ASPM, ATAD2, ATF3, ATG14, ATG16L2, ATG4A, ATG9A, ATMIN, ATOSA, ATOX1, ATP10D, ATP11C, ATP1A1, ATP1B1, ATP2C1, ATP5F1E, ATP5IF1, ATP5ME, ATP5MG, ATP5MJ, ATP5PF, ATP6V0A1, ATP6V1C1, ATPAF1, ATPSCKMT, ATR, AUP1, AURKA, AZIN1, B3GALT6, B4GAT1, BANP, BCAR1, BCAT1, BCCIP, BCL2L15, BCL7C, BCO1, BCOR, BEND4, BEST1, BET1, BHLHE22, BID, BLCAP, BLK, BLOC1S2, BLOC1S6, BLTP1, BLVRB, BMAL2, BMPR2, BMS1, BORCS6, BPGM, BPNT1, BPNT2, BPTF, BRD3OS, BRI3BP, BRIX1, BTBD2, BTBD3, BTG3, BTLA, BTN2A1, BTN3A1, BTN3A3, BUB3, BYSL, BZW1, C11orf68, C12orf57, C12orf60, C18orf54, C19orf44, C19orf53, C1GALT1C1, C1QBP, C1QTNF6, C1orf174, C1orf35, C21orf58, C2orf69, C2orf92, C3orf18, CA2, CAB39, CABLES2, CACNB3, CAD, CALCOCO1, CALCOCO2, CAMK2D, CAMK2G, CAMKK2, CAND1, CAPN2, CAPS, CARD14, CARMIL1, CASP7, CAST, CAT, CBFA2T2, CBL, CBX5, CBX7, CCDC107, CCDC110, CCDC14, CCDC142, CCDC167, CCDC18, CCDC198, CCDC24, CCDC28B, CCDC85B, CCDC88B, CCDC88C, CCNA2, CCNB1IP1, CCND1, CCND3, CCNE1, CCNI2, CCNL1, CCNT1, CCNYL1, CCR7, CCRL2, CCT4, CCT5, CD164, CD22, CD244, CD274, CD300A, CD320, CD37, CD38, CD40, CD46, CD52, CD74, CD79B, CD82, CD83, CD96, CDC16, CDC25B, CDC25C, CDC42BPA, CDC42EP2, CDC42EP4, CDC42SE2, CDC45, CDC50A, CDC6, CDCA3, CDCA5, CDK10, CDK13, CDK17, CDK19, CDK2, CDK5R1, CDK5RAP3, CDKN1A, CDKN2C, CDKN2D, CDKN3, CDT1, CEMIP2, CENPP, CENPQ, CENPV, CENPW, CENPX, CEP135, CEP19, CEP55, CERS5, CERT1, CFAP68, CFAP73, CHAC2, CHD1, CHD6, CHIC1, CHL1, CHLSN, CHMP2A, CHMP4B, CHMP5, CHSY1, CHTOP, CIAO2A, CIITA, CILK1, CISH, CKAP2, CKLF, CLCN6, CLCN7, CLDN15, CLDN20, CLEC2D, CLIP2, CLK4, CLPTM1, CLSTN1, CLTA, CLTB, CLUL1, CLYBL, CMPK2, CMSS1, CNIH1, CNKSR3, CNN3, CNNM4, CNST, COA3, COA7, COG2, COG7, COLQ, COMMD1, COMMD10, COMMD4, COMMD8, COPG1, COPRS, COQ3, COQ8B, CORO1B, CORO6, COX14, COX20, COX6B1, CPAP, CPEB3, CPM, CPNE8, CPSF1, CPXM1, CRB3, CREB3, CREBRF, CRIM1, CRYBG3, CRYZL1, CSE1L, CSNK1D, CSNK1E, CSNK2A3, CSRNP1, CSTF1, CSTF2, CSTPP1, CTC1, CTIF, CTNNAL1, CTR9, CTTN, CTU2, CUEDC2, CUL4A, CWC22, CXorf38, CYB5R3, CYBC1, CYP2R1, CYP2U1, CYRIB, CYS1, CYTH2, CZIB, DAZAP2, DBF4, DBF4B, DBNDD1, DBNL, DCLRE1B, DCPH1, DCTN1, DDB1, DDB2, DDHD2, DDI2, DDX17, DDX28, DDX42, DDX60, DDX60L, DELE1, DENND1B, DEPDC1B, DESI2, DFFA, DGAT1, DGKA, DGKE, DHRS12, DHRS7B, DHX29, DHX34, DHX37, DHX57, DHX58, DIAPH3, DIP2A, DLAT, DLGAP4, DLGAP5, DMAC1, DMPK, DNAAF1, DNAH1, DNAJB5, DNAJC15, DNAJC17, DNAJC18, DNAJC2, DNHD1, DOCK11, DOLPP1, DPAGT1, DPH2, DPM1, DPM3, DR1, DRC4, DTNBP1, DTX3, DUSP10, DUSP22, DUT, DVL1, DYNC1LI2, DYNC2I1, DYRK1A, DYRK1B, DZANK1, E2F2, E4F1, EAF2, EBF1, EBI3, EBP, ECHDC1, ECI2, EDEM1, EDRF1, EED, EGLN3, EIF1AX, EIF2AK1, EIF2AK2, EIF2B3, EIF2S2, EIF3J, EIF3M, EIF4G1, EIF4G2, EIF5, EIF5B, EIF6, ELAC1, ELF1, ELF4, ELOA, ELP6, EMC2, EMC8, EME2, EMG1, EMID1, EMILIN2, EML2, ENDOD1, ENDOG, ENO3, ENTPD6, EOGT, EP300, EPB41, EPB41L5, EPDR1, EPG5, EPN1, EPS8, EPSTI1, ERAL1, ERCC5, ERCC6L, ERI3, ERICH1, ERICH5, ERLEC1, ERO1B, ERP44, ESAM, ESCO1, ESCO2, ETFB, ETNK1, ETV3, ETV4, EVA1B, EVI2A, EXO5, EXOC8, EXOSC2, EXOSC3, EXOSC4, EZH1, EZH2, F12, F13A1, F2RL3, FAABTP, FAAP20, FAF2, FAIM, FAM107B, FAM114A2, FAM117A, FAM167A, FAM168A, FAM174B, FAM193B, FAM199X, FAM217B, FAM221A, FAM234A, FANCB, FANCE, FANCG, FAR2, FARS2, FASTKD2, FBL, FBLN5, FBN1, FBXO10, FBXO11, FBXO28, FBXO30, FBXO32, FBXO5, FBXO8, FBXW7, FBXW9, FCHO1, FCMR, FCRL5, FCRLB, FEM1C, FGD2, FGD3, FGF11, FGFR4, FGL2, FHIP2A, FHIP2B, FIG4, FIP1L1, FKBP3, FKBP4, FLI1, FLNA, FLNB, FMNL2, FNDC3B, FOXK1, FOXK2, FOXRED2, FSAF1, FSCN1, FTSJ1, FUNDC1, FUOM, FUT4, FXN, FXYD2, FYTTD1, FZD1, FZD5, GADD45B, GAK, GALK1, GALK2, GALNT10, GALT, GAPT, GAR1, GAS2, GATA3, GATAD2A, GATB, GATM, GBP1, GBP3, GCC1, GCHFR, GCNT1, GDI1, GEMIN6, GFPT1, GGA1, GGA3, GGCX, GGH, GHITM, GIMAP1, GLDC, GLRX2, GLRX3, GLT8D1, GMFG, GMNN, GMPR, GMPR2, GNA15, GNAI3, GNAL, GNPNAT1, GOLGA1, GOLT1B, GOPC, GOSR2, GP1BA, GPATCH8, GPBP1, GPI, GPN2, GPR108, GPR155, GPR180, GPR68, GPS1, GRAMD1A, GRIPAP1, GRK5, GRN, GRWD1, GSAP, GSE1, GSN, GSPT2, GSS, GSTP1, GSTZ1, GTF2F2, GTF3A, GTF3C4, GTPBP4, GUCY1B1, GYPC, H1-2, H2AC6, H2AZ2, HAAO, HACD1, HACD3, HAGHL, HAUS8, HBEGF, HDAC1, HDDC2, HDDC3, HEATR3, HEBP1, HELZ2, HENMT1, HERC6, HERPUD1, HERPUD2, HES1, HES6, HEXB, HEXIM2, HEY1, HGD, HGS, HIC1, HIGD2A, HINFP, HIPK2, HIVEP1, HJURP, HMBOX1, HMCES, HMGB1, HMGB2, HMGXB4, HMMR, HNRNPA2B1, HNRNPAB, HNRNPC, HNRNPF, HNRNPH1, HNRNPH2, HNRNPH3, HNRNPM, HNRNPU, HNRNPUL2, HOMEZ, HOOK1, HOXB2, HPCAL1, HPS1, HPS4, HS1BP3, HSD11B1L, HSD17B10, HSD17B14, HSD17B4, HSH2D, HSPA13, HSPA4, HSPA8, HSPD1, HSPH1, HTATSF1, HUWE1, HYLS1, IARS1, IDH2, IDH3B, IDS, IER5, IFFO1, IFFO2, IFI44, IFI44L, IFI6, IFIH1, IFIT2, IFIT3, IFIT5, IFITM2, IFT20, IGHMBP2, IGIP, IKZF1, IKZF2, IKZF3, IL10RA, IL10RB, IL15, IL15RA, IL18BP, IL1RAP, IL2RB, ILF3, ILRUN, IMP4, ING3, ING4, INKA2, INO80, INO80D, INPP5A, INPP5B, INPP5E, INTS13, INTS14, INTS6, IP6K1, IP6K2, IQCC, IQCK, IQSEC1, IQUB, IRAK2, IRAK3, IRF2, IRF2BPL, IRS1, ISOC1, ISOC2, ISYNA1, ITGAE, ITGAL, ITM2A, ITPR2, ITPRID2, ITPRIP, IZUMO4, JDP2, JMJD7-PLA2G4B, JMY, KAT2A, KAT6A, KAT6B, KAT8, KBTBD8, KCNIP4, KCNK6, KCNN4, KCTD5, KDM4B, KDM6B, KDSR, KIAA0513, KIAA1217, KIF11, KIF18A, KIF18B, KIF21B, KIF2C, KIF3B, KIF5B, KLF10, KLF6, KLHDC3, KLHL17, KMT2C, KRCC1, KYAT1, KYAT3, KYNU, LAMP2, LAMTOR1, LAMTOR2, LAMTOR3, LAMTOR4, LANCL2, LAPTM5, LARP7, LAT2, LAX1, LCLAT1, LEO1, LETMD1, LFNG, LGALSL, LIG3, LIN7A, LITAF, LMTK3, LNPEP, LNX2, LONP1, LPAR2, LPAR3, LRCH1, LRFN1, LRP2BP, LRRC20, LRRC40, LRRC75B, LRRC8A, LRSAM1, LRTOMT, LSM10, LSM3, LSM4, LSM5, LSM6, LSM8, LTN1, LUC7L, LUC7L3, LY86, LY9, LYAR, LYPD5, LYRM4, LYRM7, LYSMD2, MACIR, MACO1, MAD1L1, MADD, MAGED1, MALT1, MAML2, MAN1A1, MANEA, MAP1S, MAP2K2, MAP3K1, MAP3K13, MAP3K2, MAP3K20, MAP3K3, MAPK8IP3, MAPKAP1, MARCHF3, MARCHF9, MARCKSL1, MARK3, MAST3, MAVS, MAX, MBD5, MBLAC1, MBNL2, MBNL3, MBTPS2, MCL1, MCM10, MCM3, MCM4, MCM7, MCMBP, MCOLN1, MCOLN2, MCTP1, MCTP2, MCU, MDFIC, MDGA1, MEA1, MECP2, MECR, MED10, MED21, MED7, MED8, MEF2A, MEGF8, MEGF9, MEI1, MELTF, METTL13, METTL18, METTL4, METTL8, MFAP1, MFHAS1, MFN2, MFSD8, MGAT2, MGAT3, MIA3, MICAL1, MID1IP1, MIDEAS, MIF4GD, MINAR1, MINPP1, MIPEP, MIS18A, MKNK2, MLF2, MLST8, MLX, MMAB, MMD, MMGT1, MMP15, MNAT1, MND1, MNX1, MOB2, MOB3A, MORF4L1, MPHOSPH10, MPLKIP, MRFAP1L1, MRM2, MRM3, MRPL11, MRPL13, MRPL14, MRPL15, MRPL16, MRPL17, MRPL18, MRPL19, MRPL20, MRPL21, MRPL22, MRPL24, MRPL27, MRPL3, MRPL34, MRPL35, MRPL40, MRPL46, MRPL47, MRPL58, MRPS12, MRPS15, MRPS2, MRPS27, MRPS31, MRPS34, MRPS6, MRPS9, MSH2, MSI2, MSL3, MSMO1, MSRB1, MSS51, MSX1, MTA2, MTCH2, MTERF3, MTF1, MTIF2, MTLN, MTMR11, MTTP, MUL1, MVP, MYH9, MYO18A, MYO6, MYO9A, N4BP1, N4BP2L1, NAA10, NAA30, NAA35, NAALADL1, NACC2, NAF1, NAIF1, NANP, NARS1, NAT14, NAT9, NAXE, NBAS, NBL1, NCAPD2, NCAPG, NCK2, NCKAP5L, NCLN, NCOA2, NCOA5, NDC80, NDUFA12, NDUFA13, NDUFA8, NDUFAF2, NDUFAF6, NDUFAF8, NDUFB1, NDUFB3, NDUFB4, NDUFS1, NDUFS5, NEIL1, NEK11, NEK2, NEK6, NELFA, NENF, NET1, NETO1, NEURL3, NEUROG2, NFE2L2, NFIL3, NFX1, NFYB, NGLY1, NID1, NINJ1, NIPA2, NKAP, NKTR, NLRC3, NME1, NME3, NME9, NNT, NOD2, NOL3, NOL7, NOP10, NOP53, NOP9, NOPCHAP1, NOTCH1, NPHP4, NPM3, NPRL3, NR1H2, NRAS, NSMCE1, NT5E, NTAQ1, NTHL1, NTRK2, NUCLEOLIN, NUDCD2, NUDT1, NUDT13, NUDT15, NUDT2, NUDT22, NUDT7, NUDT9, NUF2, NUFIP2, NUMB, NUP155, NUP58, NUP98, NUS1, NXF1, OAS1, OAS2, OAS3, OBI1, OCRL, OGDHL, OGT, OPA3, OPN3, ORC5, ORMDL2, OSBPL3, OSBPL7, OSTF1, OTUB1, OTUD1, OTUD3, OTUD6B, OVGP1, OXER1, OXSM, OXTR, P2RX4, P3H1, PABPC1L, PABPC3, PAF1, PAFAH1B3, PAICS, PAIP2, PAK1IP1, PAK2, PANK1, PAQR6, PARD3, PARD6G, PARL, PARP14, PARP2, PARP3, PARPBP, PARS2, PARVB, PATL2, PBRM1, PCED1A, PCIF1, PCLAF, PCMT1, PCMTD1, PCYOX1L, PDCD10, PDCD2L, PDE4B, PDE8A, PDGFB, PDIA4, PDLIM1, PDLIM5, PDP1, PDSS1, PEPD, PER1, PEX13, PEX14, PFAS, PFKL, PGAM5, PGLS, PGPEP1, PGRMC1, PHACTR4, PHB1, PHB2, PHF14, PHF23, PHF6, PHIP, PHLPP1, PI4K2A, PIDD1, PIF1, PIGC, PIGF, PIGK, PIGN, PIGQ, PIGV, PIH1D1, PIK3R1, PIK3R5, PIM1, PIM2, PIN4, PITPNC1, PKIG, PLA1A, PLA2G6, PLAAT4, PLAGL1, PLCD3, PLCG2, PLD1, PLEC, PLEK, PLEKHB2, PLEKHG2, PLEKHG7, PLEKHH3, PLEKHM2, PLIN2, PLK1, PLSCR1, PLXNB2, PMAIP1, PNPLA7, PNRC2, POFUT2, POLA2, POLB, POLD1, POLD2, POLD4, POLE2, POLH, POLR1F, POLR2D, POLR2G, POLR2I, POLR3E, POLR3GL, POLR3K, POMT1, POP4, POP5, POP7, POU2F2, PPARD, PPFIA4, PPFIBP2, PPIA, PPIH, PPIL1, PPM1A, PPM1B, PPM1F, PPM1G, PPP1CA, PPP1R15B, PPP1R26, PPP1R3E, PPP2CA, PPP2CB, PPP3CA, PPP4R1, PPP6C, PPT1, PRDM1, PRDX5, PRDX6, PRG4, PRICKLE3, PRKCSH, PRMT2, PRMT3, PRMT6, PRNP, PROCA1, PRP4K, PRPF18, PRPF19, PRPF38A, PRPF38B, PRPF40B, PRPS2, PRPSAP1, PRR11, PRR7, PRRG4, PRXL2C, PSD4, PSMA2, PSMB2, PSMB4, PSMB6, PSMC4, PSMC5, PSME4, PSMG3, PSMG4, PSPC1, PSRC1, PTAFR, PTCD2, PTGES2, PTK2B, PTOV1, PTPN2, PTPN6, PTRH2, PTRHD1, PURA, PURB, PUS1, PUS3, PUSL1, PWWP2A, PWWP2B, PYM1, PYROXD1, QKI, QPRT, QSOX2, RAB11FIP2, RAB11FIP4, RAB12, RAB20, RAB21, RAB24, RAB27A, RAB30, RAB33A, RAB9A, RAB9B, RAD23A, RAD51, RAI1, RALGAPA2, RALGPS1, RALGPS2, RAN, RANBP2, RANBP6, RAP2A, RAP2C, RAPGEF2, RAPGEF5, RARA, RARS1, RB1, RBBP5, RBBP6, RBBP8, RBCK1, RBL2, RBM14, RBM18, RBM28, RBM38, RBM4, RCBTB1, RCCD1, RDH10, RDH14, RELCH, RENBP, RERE, RETREG3, REXO1, REXO2, RFC3, RFC4, RFESD, RFK, RFNG, RFX2, RFXANK, RGCC, RGS10, RGS19, RHBDF2, RHOB, RHOBTB2, RHOBTB3, RHOC, RHOQ, RHOV, RHPN1, RHPN2, RIC1, RIC8B, RIMS3, RIOK1, RIOK3, RIOX2, RIPOR1, RIPPLY3, RLN1, RMC1, RMI1, RNASEH2B, RNASEL, RNASET2, RNF122, RNF135, RNF169, RNF187, RNF207, RNF213, RNF220, RNF38, RNF44, RNF6, RNLS, RNPC3, RO60, ROGDI, RP9, RPA1, RPAIN, RPAP2, RPL21, RPL22, RPL27A, RPL28, RPL29, RPL34, RPL36, RPL37, RPL37A, RPL41, RPL5, RPL6, RPL7A, RPP25L, RPP38, RPS11, RPS13, RPS24, RPS6KA2, RPS6KA3, RPS6KB2, RPS6KC1, RPS8, RPSA, RRAGA, RRAS, RRP36, RSAD2, RSPH9, RTKN, RTL10, RTL8A, RTN2, RTN3, RTN4, RUBCN, RUBCNL, RUNX1, RUNX3, RYBP, RYK, S100A4, S100A6, S100PBP, SAA1, SAC3D1, SACK1D, SAMD10, SAMD11, SAMD4B, SAMD9, SAMD9L, SAP30L, SASH1, SASS6, SCAMP4, SCARB1, SCFD2, SCIMP, SCML1, SDHAF1, SDHAF2, SDHAF3, SEC14L1, SEC24A, SEC31B, SEC63, SEH1L, SELENOF, SELENOO, SEM1, SEMA4C, SEMA7A, SENP7, SENP8, SEPSECS, SEPTIN8, SERF2, SERINC1, SERINC2, SERPINI1, SETBP1, SETDB1, SETDB2, SF3B1, SFI1, SGMS1, SGMS2, SGPP2, SH2B1, SH2D5, SH3BP1, SH3GL1, SH3PXD2A, SH3RF3, SH3YL1, SHANK2, SHFL, SHMT1, SIDT1, SIDT2, SIN3B, SIRAL1, SIVA1, SKIC8, SLAIN1, SLAMF1, SLAMF7, SLC10A7, SLC12A2, SLC12A6, SLC16A13, SLC16A3, SLC16A5, SLC17A9, SLC25A1, SLC25A10, SLC25A11, SLC25A16, SLC25A17, SLC25A22, SLC25A28, SLC25A39, SLC25A4, SLC26A2, SLC26A6, SLC27A1, SLC27A5, SLC29A2, SLC2A6, SLC35E4, SLC37A1, SLC38A2, SLC39A3, SLC41A3, SLC44A2, SLC45A3, SLC46A3, SLC49A3, SLC49A4, SLC50A1, SLC5A10, SLC5A3, SLC61A1, SLC68A1, SLC7A6, SLC9A6, SLCO5A1, SLK, SLTM, SLX4, SMAD7, SMAD9, SMAP1, SMARCA4, SMC2, SMCO4, SMIM12, SMIM13, SMIM19, SNAI3, SNAP29, SNAPC4, SNAPC5, SNAPIN, SNF8, SNIP1, SNN, SNRNP25, SNRNP35, SNRNP70, SNRPA, SNRPB, SNRPD1, SNRPD2, SNU13, SNX10, SNX11, SNX17, SNX2, SNX24, SNX4, SOCS4, SOCS5, SON, SORBS3, SORL1, SOX9, SP140, SPAG1, SPATA13, SPATA2, SPATA6L, SPATS2L, SPCS3, SPDL1, SPDYA, SPG21, SPG7, SPIN3, SPINT1, SPRY1, SPRY2, SPRY4, SPTSSA, SREBF2, SREK1, SRFBP1, SRR, SRSF3, SRSF5, SRSF7, SS18, SSH1, SSR1, SSR2, SSRP1, ST3GAL1, ST3GAL2, ST6GAL1, ST6GALNAC6, ST7, ST8SIA4, ST8SIA5, STAMBPL1, STAP1, STARD13, STAT1, STAT2, STEAP3, STIM1, STK10, STK16, STK36, STMN1, STOML2, STRN, STX16, STX1A, STX2, STX3, STXBP2, STXBP5, SUCLA2, SUCLG1, SUGP2, SUN1, SUPT4H1, SURF2, SURF6, SWI5, SWT1, SYBU, SYNM, SYPL1, TADA3, TAF1A, TAF5, TAOK3, TAPT1, TATDN3, TAX1BP3, TBC1D10C, TBC1D17, TBC1D22B, TBC1D9, TBCE, TBX19, TCIRG1, TCTA, TCTN3, TDP2, TEFM, TESK1, TESK2, TEX30, TEX9, TFAP2E, TFAP4, TFB1M, TFB2M, TFEB, TGFB1I1, TGFBR3, TGFBRAP1, TGS1, THAP1, THEM6, THOC1, THRAP3, THSD1, THUMPD2, THYN1, TIA1, TIAL1, TICAM1, TICRR, TIGAR, TIMELESS, TIMM10, TIMM17A, TIMM21, TIMM8B, TIPIN, TJAP1, TJP2, TKFC, TLCD1, TLR1, TM7SF2, TM9SF2, TM9SF3, TMA16, TMC6, TMCC3, TMED7, TMED8, TMEM117, TMEM123, TMEM126B, TMEM134, TMEM138, TMEM140, TMEM141, TMEM143, TMEM150A, TMEM167A, TMEM177, TMEM181, TMEM184C, TMEM186, TMEM209, TMEM219, TMEM268, TMEM38A, TMEM39A, TMEM43, TMEM64, TMEM68, TMEM80, TMEM81, TMEM86B, TMEM8B, TMEM91, TMOD1, TMUB2, TMX4, TNFAIP3, TNFAIP8, TNFRSF11A, TNFRSF13B, TNFRSF17, TNFRSF9, TNFSF10, TNFSF12, TNFSF13B, TNIK, TNK2, TOP1, TOP6BL, TOR1AIP2, TP53I3, TPD52, TPMT, TPRKB, TPST1, TPT1, TRAF5, TRAK1, TRAM2, TRANK1, TRAPPC2L, TRAPPC6A, TRAPPC8, TRDMT1, TRERF1, TRIAP1, TRIM13, TRIM21, TRIM22, TRIM33, TRIM38, TRIM44, TRIM46, TRIM56, TRIM65, TRIO, TRIP13, TRIP4, TRIP6, TRIR, TRMT1, TRMT5, TRNT1, TRPS1, TRPV2, TRUB1, TSC22D2, TSC22D3, TSEN15, TSNAX, TSPAN12, TSPAN33, TSPAN4, TSPO, TSPYL5, TSSC4, TSTD1, TTC1, TTC17, TTC7A, TTC9, TTK, TTYH3, TUBB4B, TUBG1, TUBGCP6, TUFM, TUG1, TULP4, TUT7, TXN2, TXNDC12, TXNDC17, TXNDC5, TXNDC9, TYK2, TYSND1, UAP1L1, UBA1, UBA52, UBA7, UBALD1, UBAP1, UBE2D2, UBE2D4, UBE2E1, UBE2E2, UBE2J1, UBE2K, UBE2L6, UBE2T, UBE2Z, UBE3D, UBIAD1, UBL5, UBL7, UBN1, UBN2, UBQLN1, UBXN1, UBXN4, UCHL5, UCN, UGDH, UGGT1, UGP2, UHMK1, UHRF2, UNC119B, UNC13D, UNK, UPF1, UPF2, UQCR10, UQCRB, URB2, USF2, USP14, USP16, USP22, USP25, USP38, USP6NL, UTP11, UTP20, UTP3, UTRN, UVSSA, UXT, VAMP1, VAMP5, VBP1, VCPIP1, VIM, VNN2, VPS13C, VPS25, VPS36, VPS41, VPS4B, VPS54, VSTM4, VTA1, VWCE, WASHC2C, WASHC4, WBP1L, WBP4, WDR13, WDR18, WDR24, WDR4, WDR44, WDR45B, WDR59, WDR73, WDR97, WIPF1, WNT10A, WRN, WSB1, XAF1, XPO4, XPR1, XRCC5, XRN1, XYLB, XYLT1, YAE1, YDJC, YIPF5, YJU2B, YLPM1, YME1L1, YPEL3, YRDC, YWHAB, YWHAG, YWHAZ, ZBED4, ZBED5, ZBED8, ZBTB17, ZBTB33, ZBTB34, ZBTB38, ZBTB39, ZBTB41, ZBTB42, ZBTB45, ZBTB5, ZC3H12A, ZC3H12B, ZC3H12D, ZC3H18, ZC3HAV1L, ZC3HC1, ZCCHC17, ZCCHC18, ZCWPW2, ZDHHC13, ZDHHC2, ZDHHC8, ZFAND3, ZFAT, ZFP3, ZHX2, ZMAT3, ZMAT5, ZMIZ2, ZMPSTE24, ZMYND11, ZNF101, ZNF106, ZNF134, ZNF181, ZNF214, ZNF215, ZNF22, ZNF225, ZNF232, ZNF234, ZNF239, ZNF256, ZNF266, ZNF275, ZNF280C, ZNF280D, ZNF283, ZNF292, ZNF30, ZNF316, ZNF32, ZNF333, ZNF350, ZNF354C, ZNF404, ZNF407, ZNF41, ZNF418, ZNF432, ZNF441, ZNF444, ZNF446, ZNF507, ZNF511, ZNF524, ZNF540, ZNF543, ZNF57, ZNF579, ZNF580, ZNF581, ZNF585A, ZNF597, ZNF598, ZNF606, ZNF616, ZNF629, ZNF646, ZNF687, ZNF692, ZNF699, ZNF700, ZNF74, ZNF740, ZNF75A, ZNF75D, ZNF77, ZNF772, ZNF783, ZNF789, ZNF792, ZNF800, ZNF804A, ZNF81, ZNF827, ZNF83, ZNF830, ZNF831, ZNF84, ZNF865, ZNF878, ZRANB3, ZSCAN16, ZSCAN21, ZSWIM8, ZW10, ZWILCH, ZWINT, ZXDA
Column: 41467_2019_13762_MOESM9_ESM.xlsx-Supplementary_Data_6-Unnamed_1; 41467_2019_13762_MOESM7_ESM.xlsx-Supplementary_Data_4-Unnamed_1; 41467_2019_13762_MOESM8_ESM.xlsx-Supplementary_Data_5-Unnamed_1; 41467_2019_13762_MOESM6_ESM.xlsx-Supplementary_Data_3-Unnamed_1
Caption: observed variant-set-dependent variance in expression, the predicted expression of each of the 311 genes (3**6**)  Supplementary Data 6

Genes (728): AACS, ABCA5, ABCC4, ABCD1, ABCD2, ABHD13, ABHD15, ABHD17A, ABHD18, ACAD8, ACBD4, ACCS, ACOT1, ACP2, ACTN1, ADA2, ADAM19, ADAM23, ADCK5, ADPRS, AEN, AGAP4, ALDH1B1, ALDH1L1, ALDH5A1, ALG14, AMOTL1, AMPH, AMY1B, AMZ2, ANAPC16, ANGPTL2, ANGPTL6, ANKRA2, ANKRD10, ANKRD36, ANKRD37, ANKRD9, ANKS1B, ANO9, AP3M1, AP5Z1, APBA3, APMAP, APOC2, AQP9, ARHGAP33, ARHGEF10, ARHGEF4, ARL15, ARMC12, ARV1, ASAH2, ASIC3, ATAD3B, ATF7IP, ATG14, ATG4B, ATP4A, ATP5PB, BAG3, BAIAP2, BATF2, BEND4, BEX3, BHLHE22, BICRA, BLOC1S2, BLVRB, BNIP5, BRD10, BRD4, BRI3BP, BTG1, BUD13, C11orf71, C19orf44, C1QTNF6, C2, C20orf204, C3orf52, C5AR1, C7orf57, C8orf33, CACNA1F, CALR, CAMKMT, CAMTA1, CASP10, CAT, CBFA2T3, CBX3, CCDC150, CCDC159, CCDC61, CCDC71, CCDC8, CCNA1, CCNB1, CCNB1IP1, CCNB2, CCR6, CCT6B, CD1C, CD22, CD244, CD28, CD58, CD7, CD96, CDC42SE1, CDH23, CDO1, CEMIP2, CEP104, CEP135, CES5A, CFAP157, CFAP68, CHCHD4, CHFR, CHKA, CHMP4C, CHRNB2, CHST2, CIB1, CIRBP, CKMT2, CKS1B, CLEC18C, CLEC4A, CLIC1, CLMN, CNBD2, CNR1, CNR2, COL18A1, COLEC12, COX20, COXFA4L2, CPA5, CPM, CRTC2, CRYL1, CSF1R, CTSW, CTTNBP2NL, CXADR, CXCL12, CXCL9, CXCR4, CYBRD1, CYP20A1, CYP2C8, CYTH3, DAPK1, DBNDD1, DCHS2, DDAH1, DDTL, DDX27, DESI2, DEXI, DGCR2, DHRS13, DHTKD1, DHX15, DMC1, DNAH8, DNAJA2, DNAJC1, DNAJC5B, DNAJC6, DNHD1, DNM2, DNM3, DNMBP, DOLPP1, DPEP2, DPH5, DRAM2, DTX1, DUSP15, DYRK1B, DYRK3, EAF2, EBP, EGFL6, EGR3, EID3, EIF2AK2, ELAPOR1, ELAVL4, ELOA, ELOVL1, ELP6, EME2, EMP1, EMX1, ENGASE, ENPEP, EPAS1, EPSTI1, ESD, ETFA, ETV7, EXOC6B, EZH1, FADS2, FAM135A, FAM174B, FAM193A, FAM219A, FAM222B, FANCA, FARSB, FASTKD4, FCGRT, FCMR, FGD2, FGL2, FJX1, FKBP1B, FLVCR1, FNBP1, FNIP2, FOXP2, FRK, FSD1, FSTL4, FTCD, FUNDC2, FYB1, G3BP2, GABRR2, GALT, GAREM1, GATA6, GBP6, GDPD5, GEM, GEMIN7, GFI1, GHRL, GIGYF1, GLIS2, GLRX2, GM2A, GMNN, GNAQ, GNG4, GNG5, GNRH1, GOLGA2, GOLGA3, GPBP1L1, GPCPD1, GPR15, GPR68, GPRC5C, GPSM3, GRAMD1B, GRM3, GRN, GSTM3, GTF2IRD1, GTF3A, GUK1, H1-2, H2AC25, H2AC6, HACD3, HARS1, HDAC10, HDDC3, HELQ, HEY1, HIP1R, HMBOX1, HMGB3, HNRNPA1L2, HNRNPCL4, HNRNPH3, HNRNPL, HS3ST1, HSD3B7, HSPA6, ICOSLG, IDS, IFIT5, IFNG, IFNGR1, IFNGR2, IGF2BP3, IGFBP2, IL17D, IL24, INAVA, INCA1, INSIG2, INTS3, ITGB3, ITM2C, JADE3, JAG2, JCHAIN, JRKL, KAT5, KAZN, KBTBD12, KCNG2, KCNJ12, KCNJ3, KCP, KHDRBS3, KIAA1614, KIF22, KIF2C, KLF11, KLHDC7B, KLHL23, KLHL28, KLRG1, KMO, KREMEN2, KRT81, KRTAP17-1, LAG3, LAMB1, LAMTOR2, LARP6, LAX1, LCK, LENG8, LETMD1, LFNG, LGR4, LILRA4, LILRB2, LIMS2, LMNTD2, LONP1, LOXL3, LPIN2, LRP2BP, LRRC36, LRRC75B, LRRK2, LSM10, LUC7L, LYRM9, MAGEE1, MAIP1, MAML3, MAN2C1, MANBAL, MANEAL, MAP10, MAP2K6, MAP3K5, MAP3K7CL, MAP3K9, MARCHF8, MARCHF9, MCAT, MED11, MED9, MEIS2, METAP1, METTL27, METTL8, METTL9, MEX3D, MFHAS1, MGST3, MICAL1, MISO1, MLF1, MMP11, MMP15, MMP19, MMP23B, MN1, MOAP1, MPC2, MRFAP1L1, MRPL11, MRPL24, MRPL28, MRPL37, MRPS14, MRPS17, MSI2, MSRA, MTHFR, MTTP, MTX3, MUC3A, MUTYH, MX2, MXRA8, MYL6, MYO5B, MYOF, MYOZ1, NANOS1, NAPA, NAT14, NCR2, NDC80, NDUFAF8, NDUFS5, NDUFV3, NEDD9, NEIL1, NEK1, NENF, NEURL1, NFAM1, NLRP3, NOD2, NOL3, NPHP3, NPIPA3, NPIPA8, NPIPB11, NPIPB3, NPM1, NPTX1, NRM, NRN1, NRN1L, NTNG1, NUDCD2, NUDT4, NUF2, NUGGC, NUP35, NUP37, NUP85, OBSCN, ODAD3, OLFM2, OR2T29, ORMDL3, OTUD4, P2RX5, PABPN1, PAGE2B, PANK2, PAPLN, PARS2, PAX5, PCDH1, PCF11, PCP2, PDCL3, PDE1C, PDE4B, PDK1, PEX2, PEX3, PFAS, PFDN2, PFN1, PGGHG, PGLYRP3, PHF1, PHF11, PIGG, PIH1D1, PIK3CG, PITPNM2, PIWIL4, PKN3, PKP4, PLAAT4, PLAUR, PLCH2, PLEKHA1, PLEKHG7, PLEKHH3, PMF1, PMPCA, PNPT1, POLB, POLE, POMGNT1, POTEJ, PPDPF, PPIA, PPOX, PPP1R16A, PPP1R18, PRDM1, PRDX1, PRDX6, PRG4, PRKCA, PRPF38A, PRPF6, PRR14L, PRR19, PRUNE2, PRXL2A, PSD2, PSD3, PSIP1, PSMC5, PTBP1, PTBP2, PTK6, PTPRK, PTPRS, PTTG1IP, PXDNL, QRICH2, QTGAL, RAB12, RABEP1, RAC2, RAD54B, RASA3, RASGEF1B, RASSF6, RBAK, RBL2, RCCD1, RDH16, RELCH, RFC5, RFNG, RGS12, RHBDD3, RHOBTB1, RIPPLY3, RNASE6, RNF139, RNF144A, RNF170, RNF207, RNF212, RNF217, RNF43, RNLS, RNPC3, ROGDI, RORA, RPAIN, RPL30, RPL31, RPL39, RPL4, RPS11, RPS2, RPS27L, RREB1, RSAD1, RTN4RL2, S100A6, SAMD10, SAPCD2, SARDH, SARS2, SC5D, SCAMP2, SCPEP1, SDC4, SDHAF4, SDHB, SECISBP2, SELENOK, SELL, SEM1, SEMA4C, SERPINA1, SERPINA9, SFMBT2, SFRP1, SGK2, SGMS2, SGPL1, SH2D3A, SHLD2, SIAH1, SIGLEC14, SIX5, SLC15A4, SLC17A9, SLC19A1, SLC25A10, SLC25A29, SLC27A5, SLC35E2B, SLC44A1, SLC4A4, SLC6A16, SLC8B1, SMAD7, SMARCD3, SORCS3, SOX18, SOX4, SPATA33, SPIN3, SPRY2, SPRY4, SRP9, SRR, SRRM3, SSRP1, STAT2, STK32B, STX12, STXBP6, SUCNR1, SULF2, SUMO2, SUSD2, SYMPK, SYNPO, TANC2, TAOK3, TAS2R4, TBL1XR1, TCEAL7, TGFBR3, TGM5, THBD, THEMIS2, THOP1, THSD1, TIGD1, TINCR, TIPE3, TLDC2, TLN2, TM9SF3, TMED7-TICAM2, TMEM134, TMEM170B, TMEM181, TMEM220, TMEM25, TMEM69, TMEM88, TMEM97, TMIGD2, TNFAIP3, TNFAIP6, TNFRSF11A, TNFSF13, TNIP3, TNNI2, TONSL, TOX, TP53I13, TPRG1, TPT1, TRAPPC12, TRIM11, TRIM13, TRIM3, TRIM74, TRMT61A, TSKS, TSLIG1, TSPAN3, TSPAN32, TSPOAP1, TUSC3, U2AF2, UBAC1, UBAP1L, UBE2W, UBIAD1, UBLCP1, UBXN2B, UGT2B15, UGT8, UPK2, UQCRB, USF2, USP39, UTP14A, UTP3, VHL, VNN1, VPS13A, VPS28, VRK3, VWA1, WBP2, WDR27, WDR36, WDR55, WDR91, WIPI1, XCR1, YARS2, YPEL2, ZBTB47, ZCCHC17, ZCCHC8, ZCWPW1, ZDHHC5, ZFP64, ZG16B, ZGRF1, ZMAT5, ZNF169, ZNF18, ZNF248, ZNF311, ZNF335, ZNF337, ZNF33B, ZNF516, ZNF519, ZNF589, ZNF609, ZNF668, ZNF692, ZNF80, ZNF83, ZNF91, ZNG1F, ZP2
Column: 41467_2019_13762_MOESM9_ESM.xlsx-Supplementary_Data_6-Unnamed_2
Caption: observed variant-set-dependent variance in expression, the predicted expression of each of the 311 genes (3**6**)  Supplementary Data 6

Genes (93): ACCS, ADAM15, ADAP1, AEBP1, ANKLE1, ARHGAP24, ARSA, BLK, C11orf21, C17orf75, C1orf167, C20orf204, CARMIL1, CCDC126, CD151, CENPK, CEP19, CHI3L2, CHPT1, CHURC1, CSTB, CYP4V2, DNAAF19, DPYSL4, DTD1, EAF2, ERAP2, F13A1, FAM167A, FAM53A, FUT4, GALC, GALNT10, GNA12, GPR108, GSTM1, IL19, IL32, INSL3, LDHC, LIAT1, MDGA1, METTL27, MRPL19, MXRA7, NME6, NMNAT3, NR2F6, NT5C3B, NUDT2, OGDHL, OXTR, PARD6G, PEX6, PHYH, PIP5K1C, PKHD1L1, PRKAR1B, PRPF6, RAB31, RBM43, RBMS2, RMI2, SAMD10, SEL1L3, SERPINB10, SH3RF3, SIRAL2, SLFN5, SPRYD4, SURF1, SYNGR1, SYNGR3, TEF, TIMM10, TLE6, TRIM47, TRIT1, TYW2, UGT2B17, ULK4, UROS, VLDLR, VSIR, WDR97, WDSUB1, YEATS4, ZC2HC1A, ZNF215, ZNF239, ZNF266, ZNF320, ZNF79
Column: 41467_2019_13762_MOESM9_ESM.xlsx-Supplementary_Data_6-Unnamed_3; 41467_2019_13762_MOESM7_ESM.xlsx-Supplementary_Data_4-Unnamed_2
Caption: observed variant-set-dependent variance in expression, the predicted expression of each of the 311 genes (3**6**)  Supplementary Data 6

Paper: PMC6969137 (part 1 of 11)
